Source: Rummagene, which extracts columns of genes from supplementary tables. Genes are given as human symbols even where the study used another organism, and not in the table's order.

Genes (7): CLIC1, MSH5, GPANK1, C6orf47, WHR1, BAG6, PRB3
Column: pgen.1011757.s012.xlsx-GD_GDBI_summary_data-Unnamed_0

Paper: PMC12221180
